Paper: PMC11511852
Gene lists read by software from the paper's tables and supplementary files (Rummagene). Names were converted to human gene symbols, whatever the organism studied; row order is not kept.

Column: 41541_2024_977_MOESM2_ESM.xlsx-cytokines_data-analyte
Genes (17): IL1B IL17A IL5 IL15 IL4 IL13 CCL5 IL10 VEGFA CXCL9 CCL2 EGF IL2 CCL3 CSF2 CCL4 IL2RA
